Paper: PMC2426818
Gene lists read by software from the paper's tables and supplementary files (Rummagene). Names were converted to human gene symbols, whatever the organism studied; row order is not kept.

Column: ndt-0101-17.nxml--Gene
Caption: in the pathophysiology of major depression and related mood disorders such as bipolar depression (**Table 2**)  Candidate loci with preliminary evidence for involvement in affective disorders based on association analysesSLC6A4TPH1MAOAMTHFRHTR1AHTR1BHTR2AHTR2CHTR3AHTR6GNAS1GNB3PLA2BDNFNOS1CRHCRHR2SLC6A3SLC6A2ADRB1ADRA2ACOMTDRD2CHRM2APOE
Genes (24): ADRA2A, ADRB1, APOE, BDNF, CHRM2, COMT, CRH, CRHR2, DRD2, GNAS, GNB3, HTR1A, HTR1B, HTR2A, HTR2C, HTR3A, HTR6, MAOA, MTHFR, NOS1, SLC6A2, SLC6A3, SLC6A4, TPH1
